Paper: PMC6890706 (part 5 of 5)
Source: Rummagene, which extracts columns of genes from supplementary tables. Genes are given as human symbols even where the study used another organism, and not in the table's order.

Column: 41467_2019_13329_MOESM6_ESM.xlsx-Supplementary_Data_3-Unnamed_348
Caption: to Cluster A and Cluster C separately (Bonferroni-corrected p value < 0.0001; Supplementary Data **3**)  Supplementary Data 3
Genes (5): KLF11, DEK, GREM1, PRICKLE2, TIA1

Column: 41467_2019_13329_MOESM6_ESM.xlsx-Supplementary_Data_3-Unnamed_349
Caption: to Cluster A and Cluster C separately (Bonferroni-corrected p value < 0.0001; Supplementary Data **3**)  Supplementary Data 3
Genes (5): GSK3B, PRNP, DGKE, TMEFF1, KLHL42

Column: 41467_2019_13329_MOESM6_ESM.xlsx-Supplementary_Data_3-Unnamed_350
Caption: to Cluster A and Cluster C separately (Bonferroni-corrected p value < 0.0001; Supplementary Data **3**)  Supplementary Data 3
Genes (5): TMEM177, HAND2, DGUOK, PROS1, KLHL13

Column: 41467_2019_13329_MOESM6_ESM.xlsx-Supplementary_Data_3-Unnamed_351
Caption: to Cluster A and Cluster C separately (Bonferroni-corrected p value < 0.0001; Supplementary Data **3**)  Supplementary Data 3
Genes (5): PRRX1, DHFR, KLHL21, NDC1, HBEGF

Column: 41467_2019_13329_MOESM6_ESM.xlsx-Supplementary_Data_3-Unnamed_352
Caption: to Cluster A and Cluster C separately (Bonferroni-corrected p value < 0.0001; Supplementary Data **3**)  Supplementary Data 3
Genes (5): DHX15, PRX, HCK, KLHL22, TMPO

Column: 41467_2019_13329_MOESM6_ESM.xlsx-Supplementary_Data_3-Unnamed_353
Caption: to Cluster A and Cluster C separately (Bonferroni-corrected p value < 0.0001; Supplementary Data **3**)  Supplementary Data 3
Genes (5): DHX16, HES1, KLHL9, TMX1, PSD2

Column: 41467_2019_13329_MOESM6_ESM.xlsx-Supplementary_Data_3-Unnamed_354
Caption: to Cluster A and Cluster C separately (Bonferroni-corrected p value < 0.0001; Supplementary Data **3**)  Supplementary Data 3
Genes (5): PTGS2, KNTC1, TNNT1, HEXB, DHX9

Column: 41467_2019_13329_MOESM6_ESM.xlsx-Supplementary_Data_3-Unnamed_355
Caption: to Cluster A and Cluster C separately (Bonferroni-corrected p value < 0.0001; Supplementary Data **3**)  Supplementary Data 3
Genes (5): HACD1, TNPO3, HGF, KPNB1, DIAPH1

Column: 41467_2019_13329_MOESM6_ESM.xlsx-Supplementary_Data_3-Unnamed_356
Caption: to Cluster A and Cluster C separately (Bonferroni-corrected p value < 0.0001; Supplementary Data **3**)  Supplementary Data 3
Genes (5): DIDO1, LATS1, PTPRE, TRIM22, HIF1A

Column: 41467_2019_13329_MOESM6_ESM.xlsx-Supplementary_Data_3-Unnamed_357
Caption: to Cluster A and Cluster C separately (Bonferroni-corrected p value < 0.0001; Supplementary Data **3**)  Supplementary Data 3
Genes (5): DIMT1, LATS2, H2BC1, TRIM24, PTPRT

Column: 41467_2019_13329_MOESM6_ESM.xlsx-Supplementary_Data_3-Unnamed_358
Caption: to Cluster A and Cluster C separately (Bonferroni-corrected p value < 0.0001; Supplementary Data **3**)  Supplementary Data 3
Genes (5): NECTIN3, DKC1, HMGB1, TTLL12, LIG1

Column: 41467_2019_13329_MOESM6_ESM.xlsx-Supplementary_Data_3-Unnamed_359
Caption: to Cluster A and Cluster C separately (Bonferroni-corrected p value < 0.0001; Supplementary Data **3**)  Supplementary Data 3
Genes (5): TUBB2B, DLAT, LMLN, PXN, HMGB2

Column: 41467_2019_13329_MOESM6_ESM.xlsx-Supplementary_Data_3-Unnamed_360
Caption: to Cluster A and Cluster C separately (Bonferroni-corrected p value < 0.0001; Supplementary Data **3**)  Supplementary Data 3
Genes (5): TUBB4B, LMNA, DLD, QKI, HOXA5

Column: 41467_2019_13329_MOESM6_ESM.xlsx-Supplementary_Data_3-Unnamed_363
Caption: to Cluster A and Cluster C separately (Bonferroni-corrected p value < 0.0001; Supplementary Data **3**)  Supplementary Data 3
Genes (5): USO1, DLGAP5, HRH1, RAPGEF1, LZTS2

Column: 41467_2019_13329_MOESM6_ESM.xlsx-Supplementary_Data_3-Unnamed_364
Caption: to Cluster A and Cluster C separately (Bonferroni-corrected p value < 0.0001; Supplementary Data **3**)  Supplementary Data 3
Genes (5): DLST, RARB, USP44, HSP90AA1, MAD1L1

Column: 41467_2019_13329_MOESM6_ESM.xlsx-Supplementary_Data_3-Unnamed_365
Caption: to Cluster A and Cluster C separately (Bonferroni-corrected p value < 0.0001; Supplementary Data **3**)  Supplementary Data 3
Genes (5): DNA2, MAD2L1, HTR2B, USP9X, RARRES2

Column: 41467_2019_13329_MOESM6_ESM.xlsx-Supplementary_Data_3-Unnamed_366
Caption: to Cluster A and Cluster C separately (Bonferroni-corrected p value < 0.0001; Supplementary Data **3**)  Supplementary Data 3
Genes (5): DNAJB4, HTR6, MAD2L1BP, RASIP1, UTF1

Column: 41467_2019_13329_MOESM6_ESM.xlsx-Supplementary_Data_3-Unnamed_367
Caption: to Cluster A and Cluster C separately (Bonferroni-corrected p value < 0.0001; Supplementary Data **3**)  Supplementary Data 3
Genes (5): VRTN, RASL12, MAD2L2, DNAJC2, ICAM1

Column: 41467_2019_13329_MOESM6_ESM.xlsx-Supplementary_Data_3-Unnamed_368
Caption: to Cluster A and Cluster C separately (Bonferroni-corrected p value < 0.0001; Supplementary Data **3**)  Supplementary Data 3
Genes (5): ID1, DNAJC24, RBPMS, MAP4, VSNL1

Column: 41467_2019_13329_MOESM6_ESM.xlsx-Supplementary_Data_3-Unnamed_369
Caption: to Cluster A and Cluster C separately (Bonferroni-corrected p value < 0.0001; Supplementary Data **3**)  Supplementary Data 3
Genes (5): DNAJC7, RCC1L, IER2, MAP9, RCN3

Column: 41467_2019_13329_MOESM6_ESM.xlsx-Supplementary_Data_3-Unnamed_370
Caption: to Cluster A and Cluster C separately (Bonferroni-corrected p value < 0.0001; Supplementary Data **3**)  Supplementary Data 3
Genes (5): DNAJC9, RCSD1, IFNG, WDHD1, MAPRE1

Column: 41467_2019_13329_MOESM6_ESM.xlsx-Supplementary_Data_3-Unnamed_371
Caption: to Cluster A and Cluster C separately (Bonferroni-corrected p value < 0.0001; Supplementary Data **3**)  Supplementary Data 3
Genes (5): DNASE1L1, WDR12, MAPRE2, IL10, RECK

Column: 41467_2019_13329_MOESM6_ESM.xlsx-Supplementary_Data_3-Unnamed_372
Caption: to Cluster A and Cluster C separately (Bonferroni-corrected p value < 0.0001; Supplementary Data **3**)  Supplementary Data 3
Genes (5): ZIC2, RELN, IL12A, DNMT1, MAPRE3

Column: 41467_2019_13329_MOESM6_ESM.xlsx-Supplementary_Data_3-Unnamed_373
Caption: to Cluster A and Cluster C separately (Bonferroni-corrected p value < 0.0001; Supplementary Data **3**)  Supplementary Data 3
Genes (5): MARK4, ZIC3, RFX2, IL12B, DNTTIP2

Column: 41467_2019_13329_MOESM6_ESM.xlsx-Supplementary_Data_3-Unnamed_374
Caption: to Cluster A and Cluster C separately (Bonferroni-corrected p value < 0.0001; Supplementary Data **3**)  Supplementary Data 3
Genes (5): MASTL, IL16, ARHGEF28, ZNF195, DOCK2

Column: 41467_2019_13329_MOESM6_ESM.xlsx-Supplementary_Data_3-Unnamed_375
Caption: to Cluster A and Cluster C separately (Bonferroni-corrected p value < 0.0001; Supplementary Data **3**)  Supplementary Data 3
Genes (5): ZNF267, MAU2, RHOJ, IL17RA, DOLPP1

Column: 41467_2019_13329_MOESM6_ESM.xlsx-Supplementary_Data_3-Unnamed_376
Caption: to Cluster A and Cluster C separately (Bonferroni-corrected p value < 0.0001; Supplementary Data **3**)  Supplementary Data 3
Genes (5): IL17RC, RND3, MCM10, ZNF398, DPH2

Column: 41467_2019_13329_MOESM6_ESM.xlsx-Supplementary_Data_3-Unnamed_377
Caption: to Cluster A and Cluster C separately (Bonferroni-corrected p value < 0.0001; Supplementary Data **3**)  Supplementary Data 3
Genes (5): ARK2C, MCM2, DPM1, IL1B, ZNF589

Column: 41467_2019_13329_MOESM6_ESM.xlsx-Supplementary_Data_3-Unnamed_378
Caption: to Cluster A and Cluster C separately (Bonferroni-corrected p value < 0.0001; Supplementary Data **3**)  Supplementary Data 3
Genes (5): IL6, DPT, RUSC2, ZNF770, MCM3

Column: 41467_2019_13329_MOESM6_ESM.xlsx-Supplementary_Data_3-Unnamed_379
Caption: to Cluster A and Cluster C separately (Bonferroni-corrected p value < 0.0001; Supplementary Data **3**)  Supplementary Data 3
Genes (5): SCARF2, ZSCAN10, IL6R, MCM4, DR1

Column: 41467_2019_13329_MOESM7_ESM.xlsx-Supplementary_Data_4-Supplementary_Data_4_Output_genes_of_the_Nanodissect_analysis
Caption: algorithm Nanodissect (http://nano.princeton.edu) was used as previously described to predict for lymphoid and myeloid infiltration2**4**  Supplementary Data 4
Genes (198): EOMES, MAP4K1, PVRIG, CXCL11, GZMB, NLRC3, IPCEF1, UBASH3A, FYB1, CD247, RASSF5, GBP5, RESF1, CSF2RB, EAF2, CD2, TBC1D10C, SPOCK2, TNFAIP8, ICOS, SP140, CST7, DGKA, CORO1A, ARHGAP45, DOCK2, CCR5, GZMH, SASH3, AOAH, ADAM28, BANK1, STAMBPL1, LTB, HLA-DQB1, IL2RG, SCML4, FDCSP, HLA-DOB, CXCR6, IL10RA, CYFIP2, POU2AF1, STK17A, EVI2B, CR2, GIMAP5, KLRG1, PPP1R16B, BIN2, CXCR4, GZMA, BTN2A2, FCMR, AKNA, LPXN, CD69, PLAC8, IRAG2, LAMP3, CD27, ITGB7, ATM, TRAF3IP3, BTLA, GBP4, AIM2, BCL11B, RHOH, CD8A, PCED1B, STAT4, FYN, DENND1C, RIPOR2, DOCK10, ARHGAP15, IL21R, PYHIN1, GBP1, HLA-DQB2, SELL, CALHM6, LCK, GZMK, TNFAIP3, GIMAP7, LAX1, EPSTI1, MCOLN2, RASAL3, CD48, SKAP1, LY9, UBD, PAG1, KBTBD8, SIRPG, GPR183, CD3E, CD19, ISG20, SIT1, IRF8, SLAMF7, GPR171, ITK, LAT, BIRC3, CD79B, ARHGAP25, CD3G, SLAMF6, JCHAIN, CLEC2D, ICAM3, RAC2, BTN3A3, PTPN7, CCR2, GLCCI1, KLRK1, CD3D, DOCK8, IL2RB, CD96, STAP1, SEL1L3, RCSD1, CXCL13, ACAP1, NKG7, TNFRSF17, GPR18, PNOC, RASGRP2, NELL2, ITGA4, PLA2G2D, TRAT1, CD52, P2RX5, TCL1A, CD38, GIMAP2, ARHGAP9, PTPRCAP, CPNE5, PRF1, PRKCQ, TIGIT, TENT5C, JAML, GNLY, WIPF1, RGS1, TMC8, FCRL5, PIM2, MS4A1, ADAMDEC1, CD37, CTSW, LGALS2, LY75, CYTIP, P2RY10, PTPRC, NLRC5, RADX, ZBED2, THEMIS, SH2D1A, TLR10, SPIB, ITGAL, IDO1, IRF1, CD79A, RUNX3, KLRB1, IL7R, GIMAP6, CCR7, ABI3BP, ZAP70, RASGRP1, MZB1, GAPT, APOBEC3G, CCL19, CXCL9, IKZF1, CCL5, PTGDS, ARAP2, CXCL14, C16orf54

Column: 41467_2019_13329_MOESM7_ESM.xlsx-Supplementary_Data_4-Unnamed_1
Caption: algorithm Nanodissect (http://nano.princeton.edu) was used as previously described to predict for lymphoid and myeloid infiltration2**4**  Supplementary Data 4
Genes (516): APOE, CD63, SDCBP, ORM1, HCK, CHCHD2, METRNL, IL1R2, OSTF1, MRPL15, NEU1, ACTR2, CHI3L1, ETFA, TNFSF13B, ACP2, SERPINB1, H1-2, GLB1, IDI1, FTH1, LY96, RPS16, ATP1B3, CTSA, NME1, PSMB6, GLUL, SCARB2, ADA2, EIF3I, IFI6, TMEM219, CLIC4, CD53, NPC2, FADS2, HPSE, CD9, COXFA4L3, CTSL, ASAH1, MRPL27, PSMD8, TMSB10, BSG, MYDGF, PI3, CSTB, SH2B3, ADAM9, SLC15A3, GPI, PSMB4, TPI1, FCGR3B, IFI30, NAGK, CLTA, FUCA2, OST4, RPLP1, NDUFS3, GAPDH, PSMA6, C5AR1, CD44, COL3A1, PLIN2, RPS5, HSP90AB1, MGST3, CCL13, CYB5R4, GPX1, DAD1, PDIA6, TDO2, SURF4, SERPINA1, COX7B, LAP3, HS3ST2, CTSH, FTL, FCGR2B, SLC1A3, CALR, S100A8, COPA, CD74, RNF181, NCOA4, FPR1, EMC3, ATRAID, TALDO1, BHLHE40, C3AR1, PAPSS2, ATP6V1E1, LGALS9, RRAGD, CAPN2, RPL8, SSR4, SLC16A10, MNDA, ACTR3, GRN, GSTO1, NDUFA13, MFSD1, ATP6V0B, COX6B1, PLAU, COX8A, SEC61A1, PLA2G2A, VAT1, ECM1, ANXA5, TXN, HLA-F, HBB, TUBA1C, HYAL2, SERINC3, SH3BGRL3, C1QC, POLR2E, DNAJA1, MSN, IL6, RNASEK, PSMA3, DBI, CCL8, ITGAX, LAMTOR2, ATP5PD, LMNA, THEMIS2, PGD, RAB31, COL6A2, LAIR1, CMTM6, SLC25A5, MS4A6A, FCN1, ACO2, CSF1R, CCL2, ATOX1, MYD88, PRDX4, ANXA4, DHRS7, MARCO, COX4I1, GLUD1, RPL11, ATP6V0C, NR1H3, LGMN, EPB41L3, CXCL5, COPE, FPR3, ANXA1, DUSP3, RPS19, LST1, HLA-DPB1, ATP6V1H, ATP5F1A, ME1, HEXB, BCL2A1, ALOX5AP, PDIA3, AIDA, UCHL1, GM2A, CTSB, RPS20, CD83, TM9SF2, ATP5F1B, AQP3, PSMB7, NDUFV2, PPIB, OAZ1, HEXA, ATP6V1B2, NAMPT, ITGAM, BCAP31, APOD, CSNK2B, RPS9, PSMD14, OSTC, CPVL, SELENOT, RNF130, RHOA, IDH1, C1QB, RAB5IF, BRI3, MOB1A, SLC25A20, S100A6, S100A7, GUK1, HLA-C, TFRC, GDI2, CCT2, TMEM59, ICAM1, MPEG1, UPP1, NDUFB7, BLVRB, EPHX1, TGFBI, ACP5, SELENOW, VNN2, LRRC59, SUCNR1, PSMA1, ATP6V0D1, ATP6V1F, GLRX3, GSN, SLC2A3, GNA15, ZFP36, CCL18, FCER1G, LIPA, SEC13, UGP2, GNAI2, MS4A4A, B2M, YWHAH, ALAS1, MPP1, LYZ, CTSD, JUNB, HMOX1, HLA-DRB1, POR, CRIP1, FOLR2, PLBD1, ISG15, TREM2, YBX1, IFI27, C1QA, AKR1A1, CNIH1, CAP1, ARRB2, TAGLN2, CD163, MGST1, PPT1, PFN1, FCGRT, GLA, CXCL8, LCN2, SH3GLB1, S100A10, ACTB, GPR34, ARF4, LILRB5, SLC7A7, SLC35B1, ATP5F1C, CHIT1, TUBB, PLA2G7, YWHAZ, CDKN1A, S100A12, PEA15, ATP6AP1, SLC43A3, CD68, AP2M1, HLA-DMB, MRPS28, LRP10, IFITM3, VAMP8, PGK1, NDUFB9, LCP1, TIMM8B, RABAC1, RPL7A, HLA-A, EIF1, AQP9, FUCA1, CAPG, TIMP1, LDHA, GPNMB, HK3, COL4A1, UQCRC1, FBP1, EMILIN2, BANF1, LGALS3BP, SRGN, RPL30, SLC31A2, CYBA, CD59, ELOVL1, HPGD, VSIG4, UBC, NDUFS5, GSTP1, SERF2, PCBP1, S100P, RTN3, CREG1, RPS14, MANF, CHCHD10, IL4I1, MYL6, ITGB2, TMEM176B, HSPA8, TSPO, CYBB, APLP2, BCAT1, COQ2, DHRS9, LYVE1, FAH, SDC2, SPPL2A, COL4A2, ACSL1, M6PR, TPP1, NCEH1, MAP1LC3B, NUCB1, RTN4, PNP, NCF2, ANXA2, MMP9, PRDX5, SDS, PSAP, PEPD, ATP5MF, YIF1A, GLIPR2, LAPTM5, F13A1, NPL, IFITM2, CXCL1, ARPC1B, RPL3, DCSTAMP, FXYD5, APOC1, GNS, HLA-DMA, CAPZA2, CFD, CD86, TMBIM1, VIM, S100A4, EMP3, ELOC, UQCRFS1, SQOR, FAR2, S100A9, SNX10, SYNGR2, CD14, ALDOA, LGALS3, VAMP3, TRAPPC5, MDH1, GNB1, TKT, PPP1CA, ARHGDIB, EMC4, PFDN5, CALU, RBX1, SNX3, PLGRKT, PKM, TMBIM6, CST3, TYMP, VKORC1, P4HB, SCD, CYSTM1, ORMDL2, TLR1, RNH1, AGTRAP, CCR1, HLA-DRA, CYFIP1, DESI1, G6PD, TYROBP, UFD1, PPIF, GATM, MCOLN1, MMP1, SLC16A3, MYH9, EFHD2, RHOC, H2BC12, CD81, CD300A, ME2, CCRL2, TMEM176A, SERPINE1, MRPS7, COX6C, MIF, ARF3, PLD3, CLIC1, P4HA1, APOC2, GUSB, PSMB3, RAB20, ADM, PLEK, TREM1, HLA-B, MGST2, CFL1, C2, CTSC, IL1B, PECAM1, POLR2K, ACLY, CTSZ, TMEM147, PRDX1, ENO1, TSPAN3, S100A11, PLAUR, PLTP, RNASE1, RRM2, TPM4, IFNGR1, ACOT13, UQCRQ, AKR1B1, LTAP1, SOD2, PRR13, GPX4, SPP1, CTSS, MPC2, MMP12, CEBPB, LGALS1, ATP5PO, IGSF6, NDUFB2, CAPNS1, HBA2, COX5B, CXCL16, GLRX, TMEM167A, TRAPPC2L, EIF4A1, NOP10

Column: 41467_2019_13329_MOESM4_ESM.xlsx-Supplementary_Data_1-Supplementary_Data_1_Output_genes_of_the_lasso_analysis
Caption: without having to rely on unsupervised clustering. We developed a model through training on **1**  Supplementary Data 1
Genes (656): IER2, CDK4, PCBP2, SLC27A3, LYPD1, ADHFE1, PRPS2, TPP2, GPA33, CCL18, AKR1C1, IL13RA2, UCP3, TMBIM1, PLBD1, POU3F4, SLC25A4, WSCD2, KRT4, FKBP11, RAB11A, CRYBA1, SMAD1, LRP1B, PF4, RAB27A, SLC12A2, GLDC, EXOC6B, BICRA, TSPAN31, VGLL4, TUBA3C, HRK, SH3BP1, SLC1A4, MPDZ, AKAP5, NDNF, ADRA2A, FOXE3, PON2, SLC26A4, TBR1, SETD4, RARA, GRM1, DSC1, MR1, TRPC4, PRAME, C1orf105, THUMPD2, HNF1B, CCT8, FCGR3A, ENC1, ANK1, IL2, GCM1, BATF, ZNF234, CA11, LIMK1, SKIC2, KLRC3, LILRA2, NELL2, CBFA2T3, STC1, PPP3CB, DENND5B, OR7E24, RPL23A, RNF187, SFMBT1, CYP3A43, ALG5, LAG3, HTR2B, PRSS1, IL20RB, DNAJC1, KDM5D, CLBA1, ATP7B, PEX6, COL17A1, IFNG, FOXN2, ELF3, ATP8B2, SIX1, STEAP3, TCL1A, POLR2J2, GPR18, TOMM7, WDR1, KCNAB1, CD247, CCL16, INSL5, AMBN, MYOZ2, DND1, ZNF467, NEUROD2, IL21, FRG1, NHLH1, BCL2A1, LNPEP, INPP4A, C2orf42, KSR1, FAH, ESPL1, DENND1A, CPLANE1, MS4A2, HOXA10, PEX12, ADAMTSL4, SCN5A, DNAAF11, NOS1, ZNF362, CFHR1, AKAP17A, GLE1, MMACHC, RXFP3, SLC27A5, NFS1, KIF5A, LHX5, FOLR3, CEP15, RHD, CD101, CACNA1B, VAMP1, WIPI2, CDH10, MOXD1, STAB1, ZNF551, LDAH, TCF7, KLK12, TCHH, ICAM3, NFE2L1, IL7R, NIPBL, CHRNA7, RASAL2, SLC22A13, CRADD, MCMBP, PARP8, CELSR1, PIGQ, PRDM13, ASPA, NUMA1, LONRF3, PRR13, MIPEP, SLC48A1, SNX10, CD55, POU6F1, IFNB1, C4BPA, PAPOLG, KCTD17, HNRNPA1, KATNIP, PRKACG, RASGRP1, ATG13, MBD2, MTCH1, GRIK5, LILRB4, SYNGR3, LGI1, ADORA2A, DPYS, VPS13A, PGGHG, LUZP4, LRIF1, DAZL, ALK, DOT1L, CXCL10, EML3, RIC8A, PSD4, LUZP2, INHBC, MICAL3, POLQ, MYO7A, MAB21L1, SERPINB8, LIM2, GGTLC1, PIGC, PDX1, GCSH, FAM90A1, ACP6, DKK1, RRP7A, MAP4K1, CD300A, IGLL1, M6PR, ASH2L, APOL3, ACSS3, FGFR1, PLCL2, WNT16, ZNF226, GFM1, STMN2, CHST15, SERPINI2, DRD1, SLC38A3, SUPT6H, NPC1, HOXD12, KLF7, KCNQ4, CXCL6, CHRM2, CPVL, GLP2R, SLC45A2, EIF5A, RAB38, ZFAND5, CD8A, PAMR1, CD160, PCK1, MYBL2, SSX2IP, MAU2, CASP5, MEOX1, ANKRD1, SETX, PDE6H, FLCN, SPRR1A, POLI, PNRC1, ODF1, NUP160, TRPM6, UGGT2, CLEC2D, E2F1, KRAS, CHIA, BMAL1, SH3PXD2A, KCNJ16, BIN2, USP19, ELANE, RFX3, ZNF862, CDH1, GRM7, NES, DERA, LBH, FXYD2, AMPD1, CYP11B2, ISCU, DNMT3A, GRM5, TRIM15, PALM2AKAP2, MACROD1, COL4A5, VPS13C, PRKD3, RB1, EPB41, PARG, LTN1, APOB, ZBED2, CST5, AQP7, STXBP6, MYO1A, IL26, GPR171, NUDT9, ZNF257, MED22, AIDA, NPHS2, STRAP, P2RX5, PHOX2B, TNKS2, MMP17, FAM117A, FASTKD2, PRKCH, KIT, EXTL1, ZNF580, PSORS1C2, SLC35E3, IL3RA, SEMA4A, LIG3, CCL5, RPS6KA6, PTPRR, SOCS1, MBNL2, GML, DUSP5, SSTR1, H3C2, HSD11B1, CYP2R1, ACTN1, IL33R, CSF2RB, CNN2, CNTFR, KEL, POLR2C, FLG, ATP2B3, GALR3, B9D1, FA2H, RHOF, PYGO2, GRIA1, FXYD7, CDKL1, MYL10, BLTP3B, TNNT3, GBE1, OSMR, HAND2, SALL1, USP20, UIMC1, OTUD3, TRIM56, MYL3, PRDM8, HSD17B1, ADH7, CYTH2, FKBP9, UNC5C, RFXAP, KDM4C, ARHGEF4, CRYBB1, TLR2, KCNJ5, EMP2, CEP192, NIPAL2, STIM1, DUSP9, FYB1, GOSR2, ASGR2, ACTL7A, SCIN, CUEDC1, GTF2E1, LRP3, CYP19A1, ANP32A, ACSBG2, PIWIL2, FUT7, GFOD2, UBXN7, KCNQ2, PIP4K2A, SEC63, CABP5, BEST1, NDUFB10, CACNA2D3, B3GAT1, OR10H1, SORT1, HGSNAT, MAP3K7, EVL, NECTIN3, ACSM2B, MYO1D, USH1C, SOX5, CD27, SI, SIPA1L1, CASQ2, DNAJC11, SLC7A4, IL17RA, FARP2, CD302, BCL3, SLITRK5, SERPINA1, SHMT2, SIPA1L3, STAG3, TWSG1, RUNX1T1, KCNN1, SSTR5, MYH7, DNAJB9, SPAG4, SNRK, DENND2D, TMPRSS15, RAB2A, CD200, NDST2, ASCL3, CDK8, CDK5RAP3, CTRL, FOXB1, EXOC2, NELL1, FLOT2, KIR2DL4, WIPI1, MINDY1, BACH2, HARS2, ZNF85, RNF139, FGF21, HTR3A, TRHDE, HIC2, RORA, PTTG2, MEP1A, MAGEA4, MC3R, MAGEA8, RIMS2, GRPR, DNAJC8, NRAP, RAD17, TOR3A, RHBDL1, PTPN11, COL4A3, PPP1CB, NONO, FAM53B, CSDC2, FBXL2, CEP76, XYLB, UPF3B, NINL, GPX2, DKK2, CETP, TRPM3, PRKCG, CHST11, HFE, LILRA5, NRIP2, RNASET2, KLRB1, REG1B, GNL2, GPR25, POLR3G, DLG5, APOLD1, VPS37C, RBMS3, TSPAN12, ALDH1A1, NDUFB7, TUBA1A, MMP25, USP6NL, MEPE, HPS4, SLC1A7, ETV5, GABRA3, CTNND1, ASGR1, CDH2, PRR14L, CCDC121, MXD3, FCER1A, CLPS, MCF2, GYPE, ITGB5, ATP5PO, ARID5A, TSBP1, HIC1, GZMK, PARP11, MFAP3L, RNF186, DCP1A, VDAC2, NFKB1, LRRC8E, ITGAE, WDR73, UTS2, ABCC5, CCNG1, MMP15, OPLAH, N4BP2L2, DAPP1, RBFOX2, LPGAT1, SRC, BCAN, DSG2, CORO1B, AHSP, SNX15, LDLRAP1, CST2, MDK, ELP3, AZGP1, SLC25A21, CEP135, HMOX1, CAPN9, RNF19A, SMPD2, PHF7, ENDOU, SLC9A3, ZNF136, SLC3A1, FGD2, NR0B2, USP48, EVPL, CPN1, P2RY14, CXCL9, B3GALT1, GRIK1, ORAI2, SPC25, ATP8B3, CLCN1, CLDN17, DGKB, SOAT2, EFCAB6, FIBP, BLM, CD2, CDHR1, RAMP3, UGT2B15, BAG3, PPP4R2, FNBP1, PGC, BRDT, ADH6, LCE2B, GATAD1, ZNF492, ATG16L1, BNC1, HDLBP, EHD4, SULT2A1, MEGF9, SLC1A1, CSF2, FMO3, HTR2C, SH3GL2, P2RX3, RABGAP1L, RAPGEF3, WARS1, ERCC2, HDAC9, PITX2, YAP1, FRAS1, BCHE, CRTAM, ANKRD46, ZNF148, NLRP3, CLCNKA, KCNJ10, WASF1, GJA8, MEST, ARL17B, SLC22A1, COL21A1, EIF4E2, ATP2A2, MC4R, PYHIN1, EPHA7, MRPL46, ERAP2, IFI6, HS3ST3B1, TGM4, CENPO, TUBB2B, URGCP, CUX2

Column: 41467_2019_13329_MOESM8_ESM.xlsx-Supplementary_Data_5-Supplementary_Data_5_Normalized_nCounter_counts_for_the_FFPE_MicMa_samples
Caption: accession number EGAS00001003631. Log-transformed FPKM RNA-seq gene expression data at GEO are available at GSE13**5**  Supplementary Data 5
Genes (787): IL11, SERPINB2, NOD2, C7, MUC1, TRAF3, STAB1, LAG3, TREM1, IFNA17, CSF3, IL33R, EIF2B4, SOCS1, IL26, TUBB, CSF1, SPA17, CDH1, VCAM1, EDC3, NRP1, BID, CXCL5, HLA-DRA, MAP3K5, IL12A, NCAM1, MAP2K2, LILRA1, BLNK, SSX4, CCL4, TP53, HLA-E, CREB1, MAPK8, CCL14, S100B, CD36, NFATC2, LIF, THY1, TAP1, SSX1, POLR1G, CCL16, PSMB9, APOE, DDX43, CXCL10, PF4, TLR2, MNX1, HDAC3, C3AR1, ITGB2, EWSR1, CLEC5A, CSF2, CXCL6, ATG16L1, MMP12, TLR3, IRF7, ECSIT, ICAM3, CCR3, CXCR2, SPANXB1, FCF1, STAT2, RPS6, CSF3R, NOD1, STAT3, IL17B, PRKCD, MAVS, CCL24, ZNF346, DUSP4, HLA-DQB1, PSMB10, CT45A1, ITGAM, MME, LGALS3, ROPN1, CTLA4, IL24, FLT3LG, SPINK5, HPRT1, TNFSF8, STAT4, MAGEA4, LY96, IL4, CCL3L1, BCL6, SYT17, AXL, IRF3, LRRN3, ROR1, F2RL1, C1S, CCL17, TFEB, PSEN2, CD247, IL32, ZAP70, ATF1, UBC, EGR2, SMAD2, TNFRSF8, TNFRSF12A, CD37, LAMP1, TNFRSF11B, NEFL, TNFRSF10B, S100A7, IL1RAPL2, MAGEC1, CFI, CD164, CD5, PECAM1, CFB, CCND3, IL7R, MASP1, PRG2, IL17RA, FCER1A, STING1, POLR2A, SMAD3, CCL23, SLAMF7, ULBP2, LILRB3, IL1RAP, IL1B, MAGEA12, IFIT1, APP, MX1, CXCL1, CD84, PNMA1, HAMP, CD74, CD244, ADAM8, LY86, IL2, CCR1, TNFRSF18, CD46, IFI27, NCF4, IL21R, JAK3, STAT6, GZMA, IL7, ITGAE, PDGFRB, CCR2, HAVCR2, UBD, CR1, IL2RA, IL34, CCL1, C4BPA, BMI1, CD70, CD47, IL21, CDH5, CDK1, BLK, SPO11, MRPS5, IDO1, TNFRSF9, CCL11, CR2, CYBB, CD22, CD59, BCL10, KIR3DL2, MASP2, ADORA2A, SIGIRR, FOXJ1, TTK, CNOT4, TLR6, HMGB1, MAP3K1, MAPK1, TNFSF10, PLA2G1B, THBD, CARD9, CD79A, ISG20, LTBR, GUSB, MAP2K1, RIPK2, CD58, CD4, SH2D1A, DNAJC14, STAT5B, TLR5, CTSW, CREBBP, IL22, CD1A, TNFSF12, TFRC, SEMG1, CYLD, XCL2, CD163, MR1, TXK, G6PD, CXCL16, MST1R, NT5E, CD209, FCGR3A, CCL26, DUSP6, HLA-DMB, C4B, PIN1, IL5RA, PRF1, PSMB7, CARD11, ITGA2B, CFD, CTAGE1, FEZ1, C6, IFNL1, VEGFC, CLEC4C, TNFSF11, CD24, HLA-DOB, TNFRSF11A, CD3D, CCL13, CXCL3, ATG12, PMCH, IL6R, GZMB, CD83, CLEC7A, C8B, KIR3DL3, DEFB1, CD2, COL3A1, SAA1, CD8A, LILRB2, MEFV, NOS2, IL6ST, CD34, CD200, ISG15, PIK3CG, IGF1R, IL6, HLA-B, IL17RB, IRF1, GAGE1, KLRK1, PDGFC, TAL1, FOS, REL, TICAM2, ABL1, NUP107, CTSH, TICAM1, CCL28, C1QA, PAX5, NFKB2, AKT3, GATA3, FAP, CD14, BAX, CXCR1, IRF5, BCL2, CD81, VEGFA, POU2F2, SELE, MCAM, DOCK9, IL17A, CASP3, CCL18, CCL20, ICAM1, IL23A, IL1R1, IGLL1, IKBKE, TBX21, VEGFD, IL1RN, CLEC6A, KLRF1, CTAG1B, CSPP1, LILRA4, DHX16, CCL3, CTSG, SERPING1, EP300, FYN, ICOS, MICA, UBR5, TRIM39, STAT1, LYN, IL17F, IFITM2, MARCO, CASP10, JAK1, CD3G, ITK, KLRD1, SAP130, IRAK2, AIRE, TBK1, SDHA, GPATCH3, S100A8, KLRB1, LY6E, C1R, MAP3K7, FCGR2B, AICDA, ATG10, TLR1, TNFSF15, CD79B, NCR1, MICB, CD1D, CSF1R, HLA-DPA1, CD33, JAM3, PDCD1, CXCL9, TOLLIP, TCF7, IL1A, IL12RB1, IFI35, FOLR2, CD276, SYK, NFATC4, HLA-DQA1, ALCAM, PTPRC, ZNF143, TNFRSF4, LTK, CC2D1B, CASP1, IFNA7, MAPKAPK2, MPPED1, CSF2RB, CYFIP2, ITGB4, ZNF205, TFE3, TNFSF18, TANK, MS4A2, CD7, LCN2, OSM, CD207, EGR1, ITGA5, BST2, ATM, LTB, CCR4, IL16, SELL, CLU, AMMECR1L, ARG1, TLR9, ABCB1, F13A1, ICAM2, IFNA2, ITGB1, RELA, TREM2, MFGE8, IRGM, CMA1, CXCR6, TIGIT, TXNIP, EPCAM, IFNB1, IFIH1, MEF2C, TPSAB1, IL12RB2, CEACAM8, USP9Y, OAS3, SIGLEC1, ENG, LCP1, CCR5, PMP22, POU2AF1, CX3CL1, BTK, KIR3DL1, MS4A1, HLA-DPB1, CEBPB, BIRC5, MAPK3, MAGEB2, CTSL, COG7, FADD, CHUK, TNFRSF1B, TLR10, ABCF1, CNOT10, CXCL12, TNFSF13B, BTLA, IL10RA, IL23R, NOTCH1, NFKBIA, TNFAIP3, PPBP, CCL2, PBK, TNFSF14, LILRA5, PYCARD, THBS1, PTGDR2, ICAM4, AGK, KLRC1, FPR2, TYK2, C1QB, CD160, CEACAM6, SH2B2, IFNL2, RORA, CD63, SLAMF1, IRAK1, MRC1, CCR7, CD1E, LOXL3, CD86, FCGR1A, MAP4K2, IFNAR2, CD48, LBP, CCL15, C1QBP, FN1, ANXA1, IL9, IFNA1, IL18, IL15RA, INPP5D, TIRAP, PRKCE, RUNX1, ALAS1, LRP1, TRAF2, NFATC3, ETS1, CD6, RRAD, ITGB3, TAB1, IFIT2, IGF2R, C9, CASP8, CCL27, CD180, NFKB1, CMKLR1, IFI16, CXCR4, RELB, LILRB1, CD19, SMPD3, TBP, KLRG1, YTHDF2, FCER2, CD44, TLR8, MAPK14, ITGA2, MAFB, CCL22, CD99, BCL2L1, NLRC5, IL27, CD3E, HCK, MAGEA3, ADA, MERTK, SYCP1, CRP, CCL21, TNFRSF10C, ITGAX, CXCL11, GZMM, C8G, PPARG, C2, TLR4, IRF2, ITGA1, PASD1, CD68, ELANE, A2M, IL13RA1, MAPK11, IL19, NLRP3, IL10, ADAM17, MAF, TLK2, ITGAL, IFNG, RAG1, PRPF38A, TMUB2, PLA2G6, IL12B, ATF2, CREB5, TAPBP, FUT5, LCK, CD1B, IL25, AMBP, IL2RG, PSMB8, PLAUR, BATF, CCRL2, CCL19, GNLY, ZC3H14, FCER1G, HSD11B1, CTSS, GZMK, CD96, ERCC3, MAGEC2, GRP, CD40LG, CEP290, IL1R2, KLRC2, CD80, CD9, IL3RA, SH2D1B, HTR2B, TNFRSF14, TNFRSF13B, MBL2, TNFSF9, CD8B, SLC11A1, SPN, FCGR2A, FAS, PRM1, CCL7, CFP, TARP, PIK3CD, IL22RA2, NOL7, LTF, CXCL8, HLA-G, ILF3, MAGEA1, LTA, CCL5, REPS1, C5, ARG2, CHIT1, LY9, ST6GAL1, PTGS2, PSMD7, CD38, HLA-DRB4, CD28, PVR, CCL8, ITGA4, HLA-DRB3, HLA-DMA, CEACAM1, IRF8, PRAME, MAP2K4, DPP4, TMEFF2, ITGA6, MIF, C3, JAK2, CAMP, TNFSF13, MTMR14, IL18RAP, IL4R, CXCL14, GTF3C1, RIGI, IL11RA, XCR1, GZMH, PLAU, NUBP1, PPIA, IKBKG, SF3A3, GPI, ATG5, TNFRSF13C, TNFRSF1A, EBI3, KIT, CD1C, IL36R, USP39, PDCD1LG2, LAMP2, COLEC12, CD55, SBNO2, IRAK4, ITCH, CDKN1A, ATG7, TPTE, CCL25, IKBKB, CCR6, TNFRSF17, DDX50, DMBT1, TGFB2, CD53, IL5, TGFB1, FUT7, CXCL13, ICOSLG, BAGE, CSPG4, IRF4, LAIR2, PSEN1, CXCR3, C8A, IFNGR1, ANP32B, HRAS, CXCR5, IL3, ZKSCAN5, CD40, TNFSF4, IL13RA2, HLA-C, RORC, NFATC1, IFNA8, CCR9, HLA-A, CD27, SPP1, IFITM1, BST1, IL22RA1, FOXP3, LAMP3, CD274, TLR7, S100A12, FLT3, F12, TRAF6, ELK1, MSR1, SLAMF6, CXCL2, EOMES, MYD88, IL18R1, IL13, IL2RB, SPACA3, TNF, CTCFL, JAML, IL15, RUNX3, CLEC4A, CKLF, IFNAR1, TAP2, CX3CR1, ENTPD1, SELPLG
